Paper: PMC5477371
Source: Rummagene, which extracts columns of genes from supplementary tables. Genes are given as human symbols even where the study used another organism, and not in the table's order.

Column: ejhg201744a.nxml--Masked_genetic_diagnosis; ejhg201744a.nxml--Unmasked_genetic_diagnosis
Caption: investigations performed are summarised in Table 1. The significant variants identified are shown in **Table 2**  Variants identified in families with nystagmusFRMD7CACNA1FTYRUnknownCRYBA1TYRP1Possible TYR
Genes (5): TYRP1 CACNA1F FRMD7 CRYBA1 TYR
